Source: Rummagene, which extracts columns of genes from supplementary tables. Genes are given as human symbols even where the study used another organism, and not in the table's order.

Genes (16): HDAC1, PI3, CRIP1, NAT2, EYA4, TJP2, OSM, CHI3L2, PPARG, RBP1, TAL1, MAPK10, BCR, IRF7, IRAK3, NOD2
Column: 401_2011_Article_904.nxml--Gene
Caption: that found in the methylation data, suggesting methylation was directly influencing mRNA expression (Table **2**)  Genes displaying significant differences in mRNA expression between tumors from different CNS locations that were also identified in the methylation analysisPPARGFGFR3MAPK10NAT2CHI3L2RBP1IRF7BCR///FLJ42953///LOC100133163///LOC728468SPDEFFABP3EYA4MC2RDDR2

Genes (5): FABP3, DDR2, MC2R, FGFR3, SPDEF
Column: 401_2011_Article_904.nxml--Gene_symbol

Paper: PMC3316934
